Paper: PMC10017543
Gene lists read by software from the paper's tables and supplementary files (Rummagene). Names were converted to human gene symbols, whatever the organism studied; row order is not kept.

Column: DataSheet1.docx-0-Gene; DataSheet1.docx-1-Gene
Caption: Click here for additional data file
Genes (7): COL14A1, COL17A1, HMCN1, ITGA10, MMP7, OGN, ROBO2
